Paper: PMC9366758
Gene lists read by software from the paper's tables and supplementary files (Rummagene). Names were converted to human gene symbols, whatever the organism studied; row order is not kept.

Column: 12014_2022_9370_MOESM4_ESM.xlsx-Differential_proteins-proteins
Caption: and experimentally characterized protein complexes repository [18]. Therefore, BioPlex and CORUM together led to **4**  Additional file 4: Table S3. The complexs, differential proteins and enriched pathways used as features
Genes (60): A2M, AGT, APCS, APOA2, APOH, APOM, C15orf61, C4BPA, C4BPB, C7, C8B, C9, CAMKK1, CCDC54, CD5L, CFHR2, COPG2, CRYBG3, DTX3L, EML6, FLOT2, GC, GCN1, GPX3, ITIH4, JAK2, KLHL15, KNG1, LILRB4, LPA, MMP28, MYRIP, NOX5, OPHN1, OR1I1, PCSK4, PDPR, PRICKLE2, RFC1, RGS8, RPIA, SAA1, SAA2, SART1, SCFD2, SERPINA1, SERPINB5, SIRT7, ST8SIA1, SZT2, TDRD1, TMEM185A, TOPBP1, TSPOAP1, TTR, VWF, WHAMM, ZACN, ZNF268, ZNF426
